Paper: PMC4731015
Gene lists read by software from the paper's tables and supplementary files (Rummagene). Names were converted to human gene symbols, whatever the organism studied; row order is not kept.

Column: main.nxml--Gene
Caption: NBIA genes, we applied WGCNA to whole-transcriptome data, and focused on basal ganglia modules (**Table 2**)  NBIA genes/transcripts assigned to basal ganglia gene co-expression modulesModule (size)PANK2COASYATP13A2C19orf12FTLDCAF17FA2HCPPLA2G6WDR45
Genes (9): ATP13A2 C19orf12 COASY CP FA2H FTL PANK2 PLA2G6 WDR45

Column: main.nxml--NBIA_gene
Genes (10): ATP13A2 C19orf12 COASY CP DCAF17 FA2H FTL PANK2 PLA2G6 WDR45
